Paper: PMC7423116
Source: Rummagene, which extracts columns of genes from supplementary tables. Genes are given as human symbols even where the study used another organism, and not in the table's order.

Column: pone.0237023.s004.xlsx-Network-Gene
Caption: 25 of miR-320d, 8 of miR-4488, and 0 of miR-7704 (Fig 3B, 3C and **S2 Table**)  Network connection of upregulated miRNAs and target genes.(XLSX)  Click here for additional data file
Genes (438): SHISA7, ZFAND1, SLC5A6, TMBIM6, CNN2, LIX1, COL23A1, NTRK2, PPP1R16B, DYRK1A, YES1, MTF1, CLCA2, RORA, UBE2L3, SLFNL1, ATF7IP2, SMARCC1, ZNF827, NET1, S100PBP, SRSF10, KLHL15, DNTTIP2, SPRY4, PSG8, CREB3L3, SLC48A1, CRADD, TCF20, DCTPP1, BCL11B, NCS1, FAM117B, MAP3K9, NOS1, TRAF3, PPTC7, MMP16, XYLB, BRCC3, PAPPA, DERL2, IL1RAP, WDFY2, SLC22A4, TRPC5, KSR2, KMT2A, DCLK1, SHISA2, GNG4, ABCC5, VEGFB, CDADC1, ANPEP, ALG10, RPAIN, THUMPD1, PRLR, FBXO28, TMPO, TMEM14C, XPO4, RPA4, TNFRSF19, RAB3IP, TMUB1, CEBPB, PIGZ, TSHZ3, LDB3, RTL8A, METTL8, ITSN2, ITK, ZBTB18, ATP6V1E1, IFFO2, CIAO1, FKBP8, MYBL2, NIPAL1, IGF2, ARID1B, CEP57, MCMDC2, YTHDF1, ARHGDIA, N4BP1, TIPARP, WIPF2, ACVR1, ZBTB46, SLC7A1, ANKS1A, BLTP2, BDP1, OLA1, GPATCH11, KLF7, GPX8, GFRA1, POU3F2, GABBR2, ACVR2A, KCNH1, SHARPIN, RASSF2, DMRT2, MON1B, PAX2, CYP4F2, KIF24, ZC3H7B, RBFOX2, CERS1, MTMR4, SIGMAR1, GBA2, CUL3, PCDHA2, ATCAY, XK, GPR17, SH3GL1, SULF1, MRPL35, TRIM36, RAB3D, TMEM86A, HSPB6, MFGE8, NAA35, POFUT2, TRAK1, USH1C, RASGEF1B, NOP2, GDE1, PCDHA5, ZNF148, MGAT4A, WFIKKN2, BMPR2, DCTN5, GIPC3, CBX6, OGFRL1, NOS1AP, ITPRIP, TANC2, SACK1A, FADS1, LASP1, NETO2, PNN, EIF2S2, GNAQ, SLC4A10, HABP2, STRN4, ARHGEF11, ZNF385A, FGGY, MYO15A, RELN, RARB, SSH1, NEFL, FAM131B, YIPF6, CSF1, FKBP4, SPATA2, IGF1R, YPEL3, PDE1C, CREB3L2, DIO2, PCDHA3, NCALD, USP51, TRIM2, ANGEL1, MTUS2, PITPNA, RRM2, SPRED3, NFIX, QNG1, SAMD4A, PLCXD2, IPPK, PDPK1, BCL2L11, MIB2, PRKAA2, CA7, DHX34, SEC14L1, MDGA2, BTF3L4, CYTH3, KIF18A, ATN1, TPBGL, NDRG2, ADISSP, NSFL1C, TMEM215, ELAPOR2, COX20, COMMD6, PPIC, NR3C1, SUSD4, BCL2L15, ARK2N, CPA6, DDX54, PHACTR3, PCMTD1, ATP8B3, CYTH2, ELFN2, GXYLT1, TRAT1, BARX2, SRM, VDAC1, PLXDC2, RNF2, ZNF875, LAIR1, PACS2, GOLGA6D, JAKMIP3, ARRB2, SLC6A17, WARS1, MEIS1, SATB2, TRIM23, CRYBG3, ZBTB8A, RPL41, DSCAML1, GNAI1, EIF4E3, RORC, CNOT8, SLC30A5, BAAT, USO1, RIGI, TSPAN2, CD247, ARK2C, PCDHA1, LYSMD3, MUL1, ARHGAP29, MAP1LC3B, NKIRAS1, ITPR2, ZMAT3, IFT56, MAK16, GOLGA6A, TSPYL6, PIP4K2B, MYH10, WSB2, UBE2D2, SRR, KDELR3, NANOS3, MAVS, GTPBP2, PLCB1, USP9X, HMBOX1, SLC7A3, RBBP6, METTL14, FAM20B, LTB4R, PCDHAC1, CMIP, MKNK2, ULK1, PCDHA9, STX1B, GRIK5, CLP1, SBF2, ITSN1, FAM163B, GANAB, SYNCRIP, ITPRIPL2, ADH6, ZFPL1, B4GALT5, MNT, GDF11, PCDHA4, KLK4, LMX1A, CLCN7, PCDH10, MRPS18B, BIN3, WNT8B, UBE2H, PCDHA11, KLK12, TMTC3, ZNF704, DTX3L, DUS4L, RNF217, TSEN15, ZNF682, SF3A3, MSI1, NCBP2, POLR1H, SEC24A, ASPH, NAV1, COL1A1, GBP5, MYO9B, CCNF, PCDHA10, VGF, CELSR3, ATG7, ARPP21, ZNHIT6, SKIL, FGF19, TOMM70, MEN1, SQSTM1, SIGLEC6, CRY1, KCTD15, ARF1, MKLN1, ELP5, PCSK9, STRIP2, SYNPO2L, PLEKHG4B, LMNB2, RPS3, PLCG2, CUL4A, ZMYM4, AMMECR1L, MEA1, H2AJ, NT5DC1, TNS1, BLOC1S3, RAP2A, UBN2, PTPDC1, TP73, EIF2S1, FAM167A, NLN, PRNP, PCDHA12, MATCAP2, CHRNA4, CACNB4, ZBTB33, YOD1, ACP3, ZNF385C, RALGPS1, PCDHAC2, BLID, PCDHA6, P2RY6, KIAA1671, PDZD9, PCDHA13, TGFB2, BEAN1, PCDHA7, CKS2, KCNMB2, BMF, RBM41, WIZ, ANO4, BCL7A, RHOBTB1, ZSCAN20, OLFM3, CHTF8, CD27, TMEM59, HIBCH, TPD52, CALM2, MICALL1, HNRNPUL1, RIMOC1, CREBRF, PEX11A, RPS6KA4, CALM3, POLDIP2, SOX12, SLC12A8, THEMIS, CSNK2A1, PA2G4, DERL3, PDE12, ZFP3, IGFBP4, SIGLEC5, CNOT10, SETD2, CXCR2, SNX13, PODNL1, GOLGA6B, SOD2, CTRL, BMPR1B
